Paper: PMC10683289
Gene lists read by software from the paper's tables and supplementary files (Rummagene). Names were converted to human gene symbols, whatever the organism studied; row order is not kept.

Column: 13048_2023_1313_MOESM6_ESM.xlsx-Sheet1-Unnamed_1
Caption: list of antibodies included in each flow cytometry panel are provided in Supplementary Table S**2**  Additional file 6: Table S2. Fluorophore conjugated flow cytometry antibodies used to analyze the composition of the ovarian tumour microenvironment. All antibodies, with the exception of BV510, were diluted in PBS + 2% FBS. The viability BV510 stain was diluted in PBS only
Genes (13): PTPRC ITGAE MRC1 CD44 CD86 CD8A CD19 CD4 KLRK1 CD274 TIGIT LAG3 SELL
